Paper: PMC11256728
Gene lists read by software from the paper's tables and supplementary files (Rummagene). Names were converted to human gene symbols, whatever the organism studied; row order is not kept.

Column: mmc10.csv--gene1; mmc10.csv--gene2
Genes (200): A2M ABCA13 ABCA5 ABL1 ADGRE1 ADGRG4 ADGRV1 AHNAK AKAP13 AKAP9 ANAPC1 ANK2 ANKRD12 APOB ARAP2 ARID1A ARID1B ASPM ATM ATP2A3 ATRX BAP1 BCL9 BIRC6 BRCA2 BRWD1 C5 CACNA1G CACNA1I CACNA1S CDC27 CELSR1 CELSR2 CENPF CEP128 CFAP54 CIC CKAP5 CMYA5 CNGB3 CNTRL COL12A1 COL4A4 COL6A3 COL6A6 CP CSMD2 CSMD3 CT45A9 CTNNA3 DDIAS DIS3 DMXL1 DNAH11 DNAH17 DNAH2 DNAH5 DNAH6 DNAH8 DNHD1 DOCK10 DSCAM DST DYNC2H1 EYS F5 FAAH2 FAM91A1 FAT1 FAT2 FBN1 FLG FLG2 FNDC1 FRAS1 FSIP2 GOLGB1 GON4L GPRIN2 GTF3C4 HECTD2 HERC1 HUWE1 IGFN1 ITSN1 KDM5C KMT2C KMT2D LAMA2 LRP1B LRRK2 LRTM3 LY75 LYST MACF1 MAP1B MAP3K19 MAST4 MDN1 MORC1 MPDZ MTOR MUC12 MUC15 MUC17 MUC5B MXRA5 MYH1 MYH2 MYH9 MYLK NBPF9 NCKAP5L NCOR2 NEB NKD1 NRDC NRXN3 NT5C3A NUMA1 OBSCN OR4A5 OR4E2 PARP4 PBRM1 PCDH17 PCDHB3 PCLO PCNT PHLPP1 PIGB PKHD1L1 PLEC PPP1R3A PRKDC PRUNE2 PTCHD4 PTEN RELN REV3L ROS1 RYR2 RYR3 SACS SCAF8 SEMA3C SETD2 SHPRH SI SMARCA1 SMG1 SNAP91 SON SPATA31D1 SPTA1 SPTBN5 SRCAP SRRM2 SYNE1 SYNE2 TACC2 TASOR2 TENM3 TET1 TET2 THSD7B TNIK TNRC6B TNS1 TOP2A TPTE TRAPPC8 TRPC7 TRPM6 TTC3 UBR1 UBR4 UGT2B28 UNC80 USH2A USP31 USP34 UTP20 UTRN VCAN VHL VPS13B VWDE VWF WDR87 XIRP2 XPO4 XRN1 ZAN ZNF208 ZNF469 ZNF568 ZNF701 ZNF717 ZNG1E

Column: mmc11.csv--id
Genes (183): A2M ABCA13 ABCA5 ABL1 ADGRE1 ADGRG4 ADGRV1 AHNAK AKAP9 ANK2 ANKRD12 APOB ARAP2 ARID1A ARID1B ASPM ATM ATP2A3 ATRX BAP1 BCL9 BIRC6 BRCA2 BRWD1 C5 CACNA1G CACNA1I CACNA1S CDC27 CELSR1 CENPF CEP128 CFAP54 CIC CKAP5 CMYA5 CNGB3 CNTRL COL12A1 COL4A4 COL6A3 COL6A6 CP CSMD2 CSMD3 CTNNA3 DDIAS DIS3 DMXL1 DNAH17 DNAH5 DNAH6 DNAH8 DNHD1 DOCK10 DST DYNC2H1 EYS F5 FAT1 FAT2 FBN1 FLG FLG2 FNDC1 FRAS1 FSIP2 GOLGB1 GON4L GTF3C4 HECTD2 HERC1 HUWE1 IGFN1 ITSN1 KMT2C KMT2D LAMA2 LRP1B LRRK2 LRTM3 LY75 LYST MAP3K19 MAST4 MDN1 MORC1 MPDZ MTOR MUC12 MUC15 MUC17 MUC5B MXRA5 MYH1 MYH2 MYH9 MYLK NBPF9 NCKAP5L NCOR2 NEB NKD1 NRDC NRXN3 NT5C3A NUMA1 OBSCN OR4A5 OR4E2 PARP4 PBRM1 PCDHB3 PCLO PCNT PHLPP1 PIGB PKHD1L1 PLEC PPP1R3A PRKDC PRUNE2 PTCHD4 RELN REV3L ROS1 RYR2 RYR3 SACS SCAF8 SEMA3C SETD2 SHPRH SI SMARCA1 SMG1 SNAP91 SPATA31D1 SPTA1 SPTBN5 SRCAP SRRM2 SYNE1 SYNE2 TASOR2 TENM3 TET1 TET2 THSD7B TNIK TNRC6B TNS1 TOP2A TPTE TRAPPC8 TRPC7 TRPM6 TTC3 UBR1 UBR4 UGT2B28 UNC80 USH2A USP31 USP34 UTP20 UTRN VCAN VHL VPS13B VWDE VWF WDR87 XIRP2 XPO4 XRN1 ZAN ZNF208 ZNF469 ZNF568 ZNF701 ZNF717 ZNG1E
